Paper: PMC8454506
Gene lists read by software from the paper's tables and supplementary files (Rummagene). Names were converted to human gene symbols, whatever the organism studied; row order is not kept.

Column: ofab427.nxml--Gene
Caption: gene expression threshold value for maximum sensitivity at a specificity of 100% are reported (**Table 5**)  Receiver Operating Characteristic Analysis, P Value, Cutoff Using 2-ΔCt and Sensitivity at 100% Specificity for 14 Genes to Discriminate pNCC (n = 39) From Tuberculoma (n = 20)TAX1BP1RAP1AGBP1P1PLCG2TOR3ALRRFIP2FEZ2MZB1PECAM1SLC8A1CHN2TAGAPGBP1IL20RB
Genes (13): CHN2, FEZ2, GBP1, IL20RB, LRRFIP2, MZB1, PECAM1, PLCG2, RAP1A, SLC8A1, TAGAP, TAX1BP1, TOR3A
